Paper: PMC12189531
Gene lists read by software from the paper's tables and supplementary files (Rummagene). Names were converted to human gene symbols, whatever the organism studied; row order is not kept.

Column: antioxidants-14-00700.nxml-Table_2-Antibody_Name
Genes (5): LPCAT1, GPX4, MT-CO2, SLC7A11, ACSL4
